Paper: PMC6357513
Source: Rummagene, which extracts columns of genes from supplementary tables. Genes are given as human symbols even where the study used another organism, and not in the table's order.

Column: 12864_2019_5438_MOESM13_ESM.xlsx-Human-Unique_shorthand_event_identifier; 12864_2019_5438_MOESM13_ESM.xlsx-Human-Ensembl_gene_identifier
Caption: events in each species for reference: Additional file 12: Figure S9 and Additional file **13**  Top ranked alternative splicing events for human and mouse reprogramming. The file contains an XLSX spreadsheet with information on the 100 top ranked alternative splicing events derived from Ensembl gene annotations (release 84) [70], as identified in a set of endpoint-to-endpoint comparisons of human (first tab) or mouse (second tab) somatic cell reprogramming experiments. Splice sites were ranked according to mean z-scores. The unique shorthand event identifiers (Figure S9), as well as the corresponding SUPPA event identifiers, Ensembl gene identifiers, gene symbols and SUPPA event types are indicated. (XLSX 17 kb)
Genes (82): ZNF226, DKK3, SET, BAHD1, CRMP1, ITGA6, RUMY1, SORBS1, ARHGEF19, TRIM6, ANKRD28, SLK, FCGRT, NUMB, MYL6, LARP7, LRRK1, PLEC, ARHGAP45, LRRFIP1, RAP1GAP2, TFG, SMARCB1, FOXM1, ANK3, RGL2, PDCD5, EIF5A, PPHLN1, RTN4, CHN1, TBC1D23, CYB561A3, MAP3K4, WASF3, DNMT3B, MAP2K7, MTA1, METTL21A, ADD3, SEC31A, FN1, PRKAR1A, ZMYND8, PTPA, DPH3, MAD2L2, PLOD2, PCGF5, TSC2, SSBP3, RNF220, DPYSL3, DNM1L, TCF3, MACROH2A1, DEPDC1, TSKU, EXOC1, FGF13, VEGFA, DNM1, KIAA1217, TRAK1, AP1S2, FLNB, ATP11C, NUMA1, NMNAT2, TPM2, TRIM16, BICD2, PLAUR, MEST, CDYL, FGFR1, RTKN, HOOK2, NAV2, FLNA, TJP2, SEPTIN9

Column: 12864_2019_5438_MOESM13_ESM.xlsx-Human-Gene_symbol
Genes (74): TFG, SEC31A, ANK3, ARHGEF19, NUMA1, LRRFIP1, WASF3, TJP2, RAP1GAP2, NMNAT2, KIAA1217, DNMT3B, RNF220, ZMYND8, TCF3, DPH3, ATP11C, MTA1, TSC2, MACROH2A1, SLK, PDCD5, RGL2, PRKAR1A, PLOD2, FOXM1, DEPDC1, NAV2, DKK3, TRIM6, METTL21A, VEGFA, DNM1, ARHGAP45, ADD3, FLNB, DPYSL3, FGF13, RTKN, BAHD1, LRRK1, FLNA, FN1, TRAK1, SEPTIN9, DNM1L, FCGRT, CRMP1, PPHLN1, CYB561A3, BICD2, NUMB, MEST, CHN1, RTN4, SMARCB1, MYL6, PLAUR, TSKU, PCGF5, MAD2L2, ANKRD28, EXOC1, SORBS1, SSBP3, PTPA, AP1S2, HOOK2, MAP3K4, TBC1D23, PLEC, FGFR1, ITGA6, TPM2
